Paper: PMC5326587
Source: Rummagene, which extracts columns of genes from supplementary tables. Genes are given as human symbols even where the study used another organism, and not in the table's order.

Column: v1.xml-Table_1-Receptor
Genes (5): TRHR S1PR1 AVPR2 CRHR1 GLP1R
